Paper: PMC10733632
Gene lists read by software from the paper's tables and supplementary files (Rummagene). Names were converted to human gene symbols, whatever the organism studied; row order is not kept.

Column: JEM_20230675_TableS5.xlsx-Sheet1-pathway_name
Caption: as proposed interactions such as fibroblast to SGC Col1a1/Col1a2-Sdc4 signaling (Vroman et al., 2023; **Table S5**)  shows results from CellChat analysis  Click here for additional data file
Genes (30): APP, CALCR, CD52, CD86, CDH5, CHDH, CRYGC, ENHO, ESAM, F11R, FN1, L1CAM, MAG, MIF, MPZ, NAMPT, NCAM1, NGF, OSM, PECAM1, PROS1, PSAP, PTN, PTPRC, SEMA3F, SPP1, THBS1, THY1, TNF, VEGFA
